Paper: PMC10747830
Source: Rummagene, which extracts columns of genes from supplementary tables. Genes are given as human symbols even where the study used another organism, and not in the table's order.

Column: polymers-15-04629.nxml--Positive_Cells
Caption: expressing CD29, CD73, CD90, CD105, CD166, and lack expression for CD14, CD19, CD34, CD45 (**Table 1**)  Immunophenotypic profile of DPSC. Comparison of the data obtained in the characterization for mesenchymal stromal cell profile by flow cytometry of groups DPSC, DPSC+ABS, and DPSC+PLA at times of cultivation day 0, 14, and 28. The values are shown in percentage and refer to the average of three samplesCD14CD19CD29CD34CD45CD73CD90CD105HLA-DR
Genes (7): CD14, CD19, CD34, ITGB1, NT5E, PTPRC, THY1
